Paper: PMC10303675
Gene lists read by software from the paper's tables and supplementary files (Rummagene). Names were converted to human gene symbols, whatever the organism studied; row order is not kept.

Column: pharmaceuticals-16-00800.pdf-9-Channel
Genes (5): CLCA2 CFTR CLCN3 CLIC1 CLIC4
